Paper: PMC10821408
Source: Rummagene, which extracts columns of genes from supplementary tables. Genes are given as human symbols even where the study used another organism, and not in the table's order.

Column: mmc12.xlsx-key_methylation-driven_genes-GeneName
Genes (41): ARL13B, ASPM, AURKA, CCNB2, CDC25B, CDC42BPA, CDC5L, CDCA2, CDCA7, CDK17, CDK5, CENPF, CHAF1A, CPEB1, CTNNA1, DLG5, DSCC1, EZR, FOXO1, GINS2, IFT88, JAK1, KIF20B, LIG1, MAP2K1, MAPK8, MCM4, NUSAP1, ORC5, PDLIM5, PLK1, PRC1, PRIM2, PRKACB, RAF1, RND1, TACC3, TOP2B, TRIP13, UBE2I, UHRF1

Column: mmc13.xlsx-Sheet1-ID
Genes (8): DNMT1, DNMT3A, DNMT3B, DNMT3L, TET1, TET2, TET3, UHRF1

Column: mmc14.xlsx-Sheet1-paternal_genes
Genes (24): BEGAIN, CD81, CDKN1C, DIRAS3, DLK1, GNAS, HTR2A, ID1, IGF2, IGF2R, MEST, NAA60, NAP1L5, NNAT, OSBPL5, PEG10, PEG3, PHLDA2, PLAGL1, RTL1, SDHD, SGCE, TSSC4, ZIM2

Column: mmc15.docx-0-Genes
Genes (6): ANO1, CDKN1C, PHLDA2, RAB25, TFRC, UHRF1

Column: mmc15.docx-1-Genes
Genes (9): CEP78, GAPDH, HDAC1, HDAC2, KLF4, NANOG, OOSP2, USP7, ZSCAN4
